Paper: PMC9655587
Source: Rummagene, which extracts columns of genes from supplementary tables. Genes are given as human symbols even where the study used another organism, and not in the table's order.

Column: sensors-22-08091.nxml--Stage
Caption: shows the data augmentation method for the image of the GFP being stir-fried, and **Table 1**  Number of images from the original database and expanded databaseOriginal DatabaseC1C2C3C4C5C6C7C8Total
Genes (6): C6, C3, C5, C2, C7, C4A
